Source: Rummagene, which extracts columns of genes from supplementary tables. Genes are given as human symbols even where the study used another organism, and not in the table's order.

Genes (12): BIRC5, CD93, CDH5, CDK1, COL10A1, COL1A1, COL2A1, COL3A1, COL6A1, COL9A1, RUNX2, SPP1
Column: rmdopen-2023-003255supp001.xlsx-Sheet1-Mark_Gene

Paper: PMC10582868
